Paper: PMC6089928
Source: Rummagene, which extracts columns of genes from supplementary tables. Genes are given as human symbols even where the study used another organism, and not in the table's order.

Column: 41398_2018_Article_198.nxml--Nearest
Caption: Association analysis of interest-activity scores using LMM identified **1**  Significant signals arising from the GWAS of the interest-activity score in GENDEP and corresponding replication in STAR*DPRPF4BTAOK3NPAS3EYSLARP4LOC153910FAM19A2COX16CDH18STAB2NOTCH4ADGRG6FAM46ANOX3LOC105374974
Genes (13): ADGRG6, CDH18, COX16, EYS, LARP4, NOTCH4, NOX3, NPAS3, PRP4K, STAB2, TAFA2, TAOK3, TENT5A
